Paper: PMC11558255
Gene lists read by software from the paper's tables and supplementary files (Rummagene). Names were converted to human gene symbols, whatever the organism studied; row order is not kept.

Column: fimmu-15-1435651.nxml-Table_1-Cuproptosis_markers
Genes (10): PDHB LIPT1 PDHA1 FDX1 ATP7A GLS DLAT DLD LIAS MTF1
